Paper: PMC7951136
Gene lists read by software from the paper's tables and supplementary files (Rummagene). Names were converted to human gene symbols, whatever the organism studied; row order is not kept.

Column: hs9-5-e539-s001.docx-0-Gene
Genes (100): ITGB3 GFI1 CTC1 RPL27 PUS1 SRP72 HPS6 HAX1 RPS24 SEC23B RPS10 DDX41 RPL5 STEAP3 AK2 IL2RG ADAMTS13 SBDS RPS27 MYO5A TSR2 CDAN1 ACD CXCR2 RPS14 WIPF1 PAX5 CBL PARN ERCC6L2 CSF3R TUBB1 CEBPA MPL NBEAL2 GATA2 DDX11 ANKRD26 ITGA2B RPL35A HPS4 MYH9 RPS26 RBBP8 GP9 ATM RPS28 RPL31 MASTL SMARCAL1 ALAS2 ABCB7 HPS1 BLOC1S3 VPS45 RPL11 DKC1 RNF168 MRE11 USB1 RPL19 SLC25A38 G6PC3 RPL15 RBM8A HOXA11 RTEL1 RAD50 RPS7 TERT POT1 TRNT1 GLRX5 RPS17 ETV6 CEP152 RPL26 AP3B1 DTNBP1 GP1BB LIG4 ADA TINF2 RAB27A CXCR4 CYCS ATR SLC19A2 SLC37A4 RPS29 ESCO2 GATA1 GP1BA LYST SBF2 CPAP JAGN1 HPS3 RPS19 BLOC1S6

Column: hs9-5-e539-s001.docx-2-Gene
Genes (7): FANCA RPL35A RPS19 FANCG SBDS MYH9 RPS26

Column: hs9-5-e539-s001.docx-3-Gene
Genes (29): RPS26 ITGB3 FANCB RBM8A ANKRD26 RTEL1 FANCA SBDS KLF1 TERT JAGN1 MYH9 TUBB1 RPL5 ELANE RPS24 RPS29 RPS7 FANCG WAS CEBPA DKC1 CYCS RPS19 RPL11 TCIRG1 GP1BA MPL ITGA2B

Column: hs9-5-e539-s001.docx-4-Gene
Genes (8): RECQL4 AP3B1 PUS1 TERT FANCA TINF2 MPL G6PC3

Column: hs9-5-e539.nxml--Clinical_Diagnosis
Caption: cytopenia, and other IBMFSs. Depending on the clinical suspicion, the patients were divided into **2**  Genotyping Patients With Unclassified IBMFSs (Group 2)FANCA0RECQL42AP3B11TERT
Genes (21): RPS24 JAGN1 CYCS RPS29 RBM8A GP1BA RPS26 TUBB1 FANCB TCIRG1 CEBPA RPS7 TERT FANCG RPS19 RPL5 ITGB3 MYH9 ITGA2B WAS RTEL1
